Source: Rummagene, which extracts columns of genes from supplementary tables. Genes are given as human symbols even where the study used another organism, and not in the table's order.

Genes (15): TNXB FOXB2 TUBGCP5 WNT2 GPHA2 IL18BP PRIM2 LARP1 AGO2 CACNA1B TXNDC5 USP17L2 SNED1 CYP21A2 HSPG2
Column: v1.xml-Table_2-Gene_Symbol

Paper: PMC3995826
